Gene lists read by software from the paper's tables and supplementary files (Rummagene). Names were converted to human gene symbols, whatever the organism studied; row order is not kept.

Genes (2178): AADACL2, AADAT, AAK1, AANAT, AAR2, ABCA12, ABCA13, ABCA5, ABCB6, ABCC1, ABCC10, ABCF1, ABHD1, ABHD12B, ABI1, ABITRAM, ABLIM1, ABTB2, ACACB, ACADS, ACAP1, ACOXL, ACSL5, ACSM3, ACSS1, ACTA2, ACTB, ACTN3, ACVR2A, ACYP2, ADAM21, ADAM28, ADAMTS13, ADAMTS16, ADAMTS19, ADAMTS20, ADAMTS4, ADAMTSL4, ADAP1, ADARB2, ADCY1, ADCY4, ADCY6, ADCY7, ADGRA1, ADGRA2, ADGRA3, ADGRB1, ADGRE2, ADGRE5, ADGRL3, ADGRV1, ADRA1B, ADRB2, ADRM1, AEBP2, AFAP1L1, AFAP1L2, AFF1, AFF3, AFP, AGAP1, AGER, AGGF1, AGRN, AGTPBP1, AGXT2, AHCYL2, AHI1, AHNAK, AJAP1, AK7, AKAP1, AKAP13, ALDH3B1, ALDOB, ALG12, ALOX5AP, ALPK2, ALS2, AMBP, AMBRA1, AMELX, AMOTL1, AMPD2, AMPD3, AMPH, AMZ1, ANGEL1, ANGPTL3, ANK1, ANK2, ANK3, ANKEF1, ANKFY1, ANKLE1, ANKMY1, ANKRD12, ANKRD2, ANKRD22, ANKRD24, ANKRD33, ANKRD9, ANKS6, ANKZF1, ANO3, ANO8, ANOS1, ANXA2, ANXA4, ANXA7, AOAH, AOC3, AP3B1, AP3B2, AP3D1, AP4M1, APBB1IP, APC2, APOB, APOL5, AQP1, AQP2, ARAP1, ARAP2, ARAP3, ARB2A, ARFGAP3, ARFGEF3, ARFIP2, ARFRP1, ARHGAP21, ARHGAP22, ARHGAP23, ARHGAP28, ARHGAP30, ARHGAP32, ARHGAP33, ARHGAP35, ARHGEF15, ARHGEF16, ARHGEF19, ARHGEF28, ARHGEF33, ARHGEF39, ARHGEF40, ARHGEF5, ARRB2, ARSB, ARSK, ARX, ASB5, ASCC3, ASH1L, ASH2L, ASIC2, ASIC4, ASMTL, ASTN2, ASXL1, ASXL2, ATE1, ATG10, ATG3, ATG9B, ATOH1, ATP11A, ATP13A3, ATP13A4, ATP1A3, ATP1A4, ATP6AP2, ATP6V1C2, ATP6V1D, ATPAF1, AUTS2, AVPR1B, AXIN2, AZGP1, AZIN2, B3GAT2, B4GALNT4, B4GALT2, BACH1, BAIAP2, BAIAP2L1, BAP1, BAZ2A, BBOX1, BBX, BCAP29, BCHE, BCL11A, BCL9, BCL9L, BCO1, BCOR, BEAN1, BEST3, BEST4, BHMT, BHMT2, BLOC1S5, BLTP3A, BLTP3B, BMAL2, BMPR1B, BMX, BNC1, BOC, BOLA1, BOLL, BORCS6, BPIFA1, BPIFA2, BPIFB4, BPNT1, BRCA1, BRD1, BRDT, BRI3, BRINP2, BROX, BRPF3, BSN, BSX, BTBD8, BTC, BTF3, BTLA, BUD13, BZW2, C17orf113, C1QA, C2CD4C, C2orf92, C5, C6, C8B, C8G, CA13, CABIN1, CABP2, CACNA1A, CACNA1B, CACNA1E, CACNA1F, CACNA1G, CACNA1H, CACNA1I, CACNA2D2, CACNG1, CADM1, CAGE1, CALCA, CALD1, CALHM6, CAMK1D, CAMKMT, CAMSAP1, CAPN11, CAPN3, CAPN7, CARF, CARNS1, CASP6, CASP8AP2, CASQ1, CASR, CASS4, CASZ1, CATSPERD, CATSPERG, CBFA2T3, CBLIF, CBLN3, CBR4, CBX7, CBX8, CC2D2A, CCDC107, CCDC125, CCDC127, CCDC136, CCDC141, CCDC146, CCDC148, CCDC149, CCDC157, CCDC158, CCDC17, CCDC180, CCDC184, CCDC187, CCDC191, CCDC196, CCDC28A, CCDC33, CCDC38, CCDC59, CCDC66, CCDC73, CCDC78, CCDC88C, CCDC91, CCDC9B, CCHCR1, CCN5, CCNH, CD101, CD163, CD19, CD1C, CD302, CD68, CD93, CDC25A, CDC27, CDC42BPB, CDCA2, CDH16, CDH20, CDH23, CDH24, CDH4, CDH5, CDH8, CDHR1, CDHR2, CDHR3, CDIN1, CDIPT, CDK12, CDK13, CDK14, CDK15, CDK18, CDK2, CDK5RAP1, CDK5RAP2, CDK5RAP3, CDK6, CDKL2, CDKL4, CDON, CDPF1, CDR2, CDS2, CECR2, CEL, CELA1, CELF5, CELSR1, CELSR3, CEMIP2, CENATAC, CENPH, CENPI, CENPU, CEP104, CEP112, CEP164, CEP290, CEP295NL, CEP350, CEP57, CEP57L1, CEP89, CFAP206, CFAP221, CFAP251, CFAP43, CFAP44, CFAP46, CFAP54, CFAP57, CFAP65, CFAP69, CFAP74, CFAP77, CFAP91, CFHR5, CHAMP1, CHD9, CHDH, CHRD, CHRM4, CHRNA5, CHRNA7, CHRNG, CHST14, CHST8, CIAPIN1, CIITA, CILP2, CIT, CIZ1, CKAP2L, CLCA2, CLCF1, CLCN2, CLEC20A, CLEC4G, CLIP2, CLMN, CLSTN3, CMAS, CMKLR1, CNGB1, CNKSR1, CNTLN, CNTN2, CNTN3, CNTNAP1, CNTRL, CNTROB, COA6, COG1, COL10A1, COL11A2, COL13A1, COL19A1, COL20A1, COL22A1, COL3A1, COL4A4, COL6A3, COL6A5, COL6A6, COL9A3, COPA, COPG2, COPS2, COPS3, COPZ2, COQ10B, COQ8B, CORIN, CORO1B, CORO2A, CORO2B, COX10, COX19, COX20, CP, CPA1, CPLANE1, CPOX, CPQ, CPSF1, CPT2, CPXM1, CPXM2, CRACDL, CRB1, CRB3, CRISPLD2, CROCC2, CROT, CRTAP, CRY2, CRYBG2, CSF2RA, CSNK2A2IP, CSNK2B, CSPG4, CSPP1, CSTA, CTBP2, CTDP1, CTTNBP2, CTU2, CUL7, CUL9, CUX1, CUX2, CXADR, CYB561D2, CYB5R5, CYBA, CYBRD1, CYFIP1, CYP24A1, CYP27A1, CYP2E1, CYP4F22, CYP4X1, DAAM2, DAB2IP, DACT1, DACT2, DAG1, DBI, DBX1, DCAF15, DCAF6, DCAF7, DCDC2, DCHS1, DCHS2, DCLRE1A, DCP1B, DCPS, DCST1, DCTD, DCXR, DDHD1, DDIAS, DDR1, DDX20, DDX27, DDX59, DEDD2, DEFB126, DEFB4A, DELE1, DENND1C, DENND2B, DENND4A, DENND6A, DEPDC1B, DEPDC5, DEPDC7, DGKG, DGKH, DHRS13, DHX38, DICER1, DIS3L2, DISP1, DLEC1, DLGAP1, DLGAP2, DLGAP3, DLL4, DLX5, DMD, DMKN, DMP1, DMRT1, DNAAF5, DNAH1, DNAH11, DNAH12, DNAH14, DNAH2, DNAH5, DNAH7, DNAH9, DNAI2, DNAI4, DNAJA3, DNAJC13, DNAJC8, DNMBP, DNMT3B, DOCK10, DOCK6, DOK6, DOT1L, DPCD, DPH7, DPPA5, DPY19L3, DPYSL2, DRAM1, DRAM2, DRAXIN, DRC4, DRC5, DRC7, DSG1, DSG2, DST, DTHD1, DTX3, DUS2, DUSP1, DUSP8, DYNC2H1, DYNLT1, DYRK1A, DZIP1, DZIP1L, EBF1, EBF3, EBF4, ECD, ECH1, ECHDC2, ECPAS, ECT2L, EDDM13, EDRF1, EEA1, EEF1AKMT4, EEF2K, EFCAB12, EFHC1, EFNB3, EGFL7, EGR2, EHBP1, EHBP1L1, EHMT2, EIF2A, EIF2AK3, EIF4A2, EIF4G2, EIF4G3, ELANE, ELAPOR1, ELF5, ELP4, ELP5, EMB, EMC9, EMILIN3, ENAH, ENOSF1, ENPP1, ENPP2, ENPP6, ENPP7, EOMES, EPB42, EPHA1, EPS8, EPS8L2, ERCC4, ERI2, ERMP1, ERN1, ERO1B, ERP44, ERRFI1, ESPN, ESR2, ESRP2, ESYT1, ESYT2, ETNPPL, ETS1, ETV3L, EVC, EVC2, EXD2, EXOC6B, EXOSC6, EXPH5, EYA3, F10, F5, FAAH, FABP12, FAIM, FAM110B, FAM110D, FAM111B, FAM135B, FAM13A, FAM161A, FAM161B, FAM177B, FAM181A, FAM181B, FAM219B, FAM222A, FAM227B, FAM234B, FANCB, FANCC, FANCD2, FASTKD5, FAT1, FAT2, FAT3, FAT4, FAXC, FBN3, FBRS, FBRSL1, FBXL6, FBXL7, FBXO2, FBXO28, FBXO31, FBXO9, FBXW10, FBXW7, FCRLA, FER1L6, FGA, FGD2, FGD6, FGGY, FHDC1, FHOD3, FICD, FIP1L1, FKBP15, FLI1, FLRT1, FLRT2, FLT3, FMN2, FMNL1, FMO4, FN1, FNDC11, FNDC3B, FNDC5, FNIP1, FNIP2, FOSL2, FOXH1, FOXL1, FOXP1, FOXRED2, FPGT, FRMD6, FRMPD4, FSCN1, FSIP2, FSTL1, FUCA1, FURIN, FZD5, FZR1, G6PC1, GAK, GAL, GALC, GALNT14, GAREM1, GARIN1B, GARS1, GATB, GBF1, GBP6, GCHFR, GCN1, GCNT7, GDA, GDF10, GDPD3, GDPD5, GFPT1, GFRA2, GGA2, GHSR, GIMAP8, GJA5, GJC2, GK2, GK5, GLB1L2, GLI1, GLI2, GLI3, GLI4, GLRX2, GLT1D1, GLT8D2, GMPPA, GNAL, GNL2, GNL3, GOLGA4, GON7, GOT2, GP6, GPAA1, GPATCH1, GPATCH8, GPBP1, GPHA2, GPM6B, GPN3, GPR156, GPR157, GPR179, GPR183, GPR37, GPR39, GPR52, GPR87, GPR88, GPRC5D, GPRIN1, GPRIN3, GRAMD1B, GRAMD1C, GRAP2, GRB7, GRID1, GRIK4, GRIN2B, GRIN2C, GRK3, GRM1, GSAP, GSDMD, GSN, GSTO2, GTF2F1, GTF3C1, GTPBP3, GTPBP4, GTPBP6, GULP1, GVQW3, GXYLT2, GYG1, GYPA, GZF1, GZMK, H6PD, HAT1, HAVCR1, HBEGF, HBS1L, HCLS1, HDAC4, HDGF, HDGFL2, HEATR5A, HECTD4, HECW1, HEG1, HEMK2, HERC1, HERC2, HIRA, HIRIP3, HIVEP1, HIVEP2, HIVEP3, HJURP, HLCS, HMCN1, HMCN2, HMGCLL1, HNF1B, HNRNPU, HNRNPUL1, HOMER2, HOXA13, HOXB3, HS1BP3, HSD17B4, HSD17B6, HSH2D, HSP90AA1, HSPA14, HSPA8, HSPG2, HTR7, HTRA3, HTT, HUWE1, HYAL3, HYDIN, HYI, ICAM1, ICAM3, ICE1, ICE2, IDUA, IER3, IER5, IFI30, IFITM10, IFT172, IFT46, IFT54, IGF2R, IGFALS, IGFBP6, IGHMBP2, IGSF10, IGSF3, IGSF9, IL15, IL17F, IL17RA, IL17REL, IL1R2, IL22RA1, ILDR1, IMMT, IMP3, IMPG1, IMPG2, INO80C, INPP4B, INPP5D, INPP5E, INPP5F, INPP5J, INSR, INTS1, INTS5, INTS8, IQCH, IQGAP3, IQSEC3, IQUB, IRF5, IRX2, IRX3, ISLR2, ITGA1, ITGA11, ITGA6, ITGA9, ITGAM, ITGB1BP2, ITGB2, ITGB3, ITGB3BP, ITGB7, ITPKB, ITPRID1, ITSN2, IYD, IZUMO2, JADE2, JAG2, JAK2, JAK3, JAKMIP3, JARID2, JCAD, JDP2, JKAMP, JMJD1C, JPH2, KANK1, KAT8, KATNIP, KBTBD13, KBTBD6, KCNA4, KCNC4, KCNH2, KCNH3, KCNIP3, KCNIP4, KCNJ5, KCNK4, KCNQ1, KCNQ2, KCTD9, KDM4D, KDM5C, KDM6A, KHDC3L, KIAA0319L, KIAA0930, KIAA1549, KIAA1549L, KIAA1614, KIAA2012, KIF14, KIF16B, KIF17, KIF18B, KIF19, KIF20B, KIF25, KIF26A, KIF26B, KIF2B, KIF5C, KIF6, KIRREL1, KLHDC7A, KLHL17, KLK10, KLK11, KLRF2, KMT2B, KMT2D, KNTC1, KPTN, KRABD3, KRI1, KRT28, KRT3, KRT31, KRT40, KRT82, KRT84, KRT85, L3HYPDH, LACTB2, LACTBL1, LAMB2, LAMC2, LAMC3, LBH, LCORL, LDHC, LDHD, LEKR1, LEMD2, LGALS2, LGALS4, LGALS8, LGALS9, LGR4, LHX4, LIFR, LIMA1, LINGO4, LINS1, LIPF, LIPG, LIPI, LMAN1L, LMNB1, LMTK1, LONRF2, LOXHD1, LOXL1, LPCAT4, LPGAT1, LPIN1, LRAT, LRCH3, LRFN1, LRFN2, LRP1, LRP10, LRP1B, LRP4, LRRC15, LRRC26, LRRC27, LRRC31, LRRC4B, LRRC66, LRRC74A, LRRC9, LRRIQ3, LRRIQ4, LRRK2, LSG1, LTB4R, LTBP3, LTN1, LUZP1, LVRN, LYG2, LYST, LZTS3, MACF1, MAEL, MAFA, MAK16, MAML2, MAN1A1, MAN2A2, MAN2C1, MANEA, MANSC1, MAP1A, MAP1B, MAP2K1, MAP2K3, MAP3K1, MAP3K20, MAP3K3, MAP3K4, MAP3K6, MAP4, MAPK12, MAPK13, MAPK15, MAPK8IP2, MAPKAP1, MAPT, MARCKS, MARK1, MARK3, MARS2, MASP1, MAST3, MASTL, MATN2, MATN4, MAX, MB, MBD3L1, MBNL1, MBTPS1, MC2R, MCC, MCL1, MCM10, MCM4, MCOLN3, MCTP2, MDC1, MDGA1, MDH1, MDM4, MDN1, MED14, MED16, MED31, MEF2A, MEGF8, MEIS1, MELK, MELTF, MESD, METAP1D, METTL16, METTL25, MEX3C, MFSD6, MICAL3, MICU3, MIEF2, MIER2, MIMS2, MINDY3, MINDY4, MIS18BP1, MITF, MKI67, MKS1, MLPH, MLYCD, MME, MMP8, MMRN2, MMS22L, MNT, MOB2, MOB3C, MOGAT1, MOGAT3, MORC2, MPHOSPH9, MPND, MPZL3, MRGPRG, MROH1, MROH2A, MRPL1, MRPS18B, MRPS27, MRTFB, MS4A1, MSH4, MTCL1, MTG2, MTOR, MTUS1, MTUS2, MUC1, MUC13, MUC20, MUC5B, MUL1, MX2, MXD1, MXRA5, MYBPHL, MYD88, MYG1, MYH10, MYH13, MYL11, MYL2, MYLK, MYMK, MYO18B, MYO5B, MYO7B, MYOC, MYOM3, N4BP2, N4BP3, NAA16, NAB2, NACC1, NADK2, NAGLU, NALF1, NAMPT, NANS, NAP1L3, NAPEPLD, NAT10, NAV2, NAXE, NBAS, NBEAL1, NBEAL2, NCAPG, NCAPG2, NCKAP1L, NCOA7, NCR1, NDFIP2, NDUFS6, NEBL, NECAB1, NECTIN1, NECTIN4, NEDD4L, NEFH, NEFM, NEIL3, NEK6, NELFE, NETO1, NEU2, NEURL3, NFAT5, NFATC2, NFATC3, NHLRC1, NHLRC2, NIBAN1, NID2, NIPA1, NKIRAS2, NKX1-2, NLN, NLRP13, NMNAT3, NMRAL1, NOD1, NOL4L, NOL8, NOP14, NOP53, NOS1, NOTCH1, NOTCH2, NOTCH4, NPBWR1, NPHP1, NPPA, NPSR1, NPVF, NPY5R, NR4A1, NRAP, NRXN3, NSD1, NT5M, NTRK1, NUDCD1, NUDT14, NUMA1, NUP43, NWD1, NYAP1, NYAP2, OAS3, OASL, OBP2B, OCEL1, OCIAD1, OCLN, OCSTAMP, ODF2L, OFD1, OGDHL, OGFOD2, OLFML1, OLR1, OMA1, OPRL1, OR10J4, OR10J5, OR10Q1, OR11H7, OR1L8, OR2A12, OR2A25, OR2B11, OR2D3, OR2K2, OR51A7, OR51B4, OR51F1, OR52E1, OR52N4, OR56A4, OR5A2, OR5AP2, OR5C1, OR5J2, OR5K1, OR6B2, OR6X1, OR7C1, OR7E24, OR8U8, OR8U9, ORC2, ORMDL1, OSBP2, OSGEP, OTOA, OTOG, OTOGL, OTOP3, OTUB1, OTUD7A, OVCH2, OXNAD1, P2RX3, P2RX6, P3H2, PABPC4, PABPN1, PACS2, PADI3, PAF1, PAK1, PAK4, PALB2, PALD1, PALM, PAPPA, PAPPA2, PARD3B, PARP9, PASK, PATJ, PBK, PCDH1, PCDH15, PCDH18, PCDH19, PCDHA13, PCDHA5, PCDHB14, PCDHGA1, PCF11, PCGF6, PCLO, PCMTD2, PCNT, PCNX2, PCP4, PCSK5, PDE1B, PDE3A, PDE4A, PDE5A, PDE8A, PDGFRA, PDGFRB, PDGFRL, PDP1, PDXP, PDZD2, PDZK1IP1, PDZRN3, PEAK1, PEAK3, PEAR1, PEBP1, PER2, PER3, PERP, PEX1, PGF, PGRMC1, PHACTR2, PHACTR3, PHACTR4, PHF23, PHLDB1, PHLDB3, PHLPP2, PHOX2A, PHYH, PHYHD1, PHYHIPL, PI4K2B, PICK1, PIEZO1, PIGC, PIGN, PIGO, PIGQ, PIH1D2, PIK3C2B, PIKFYVE, PIMREG, PIP5KL1, PITPNC1, PITX3, PIWIL3, PKD2, PKHD1, PKHD1L1, PKN1, PKP2, PKP3, PLA2G5, PLBD2, PLCB3, PLCB4, PLCD1, PLCD3, PLCH2, PLD1, PLEC, PLEKHB2, PLEKHG2, PLEKHG4B, PLEKHG6, PLEKHM3, PLEKHN1, PLEKHS1, PLIN4, PLSCR1, PLXNA1, PLXNA4, PML, PMS2, POFUT2, POGZ, POLD1, POLG, POLG2, POLR1D, POLR1E, POLR1F, POLRMT, POMGNT2, POR, POU2F3, POU6F2, PPA1, PPFIBP2, PPL, PPM1F, PPP1R15B, PPP1R18, PPP1R7, PPP1R9A, PPP2R1B, PPP2R3B, PPP2R5B, PPP6C, PPT2, PRAG1, PRDM16, PRDM4, PRDM8, PRDX6, PRKAB1, PRKCI, PRKDC, PRKN, PRKRA, PRLR, PRMT1, PRMT2, PRMT3, PROCA1, PRODH2, PROSER2, PROX2, PRPF40B, PRPH2, PRR14L, PRR27, PRR5, PRR5L, PRRC2C, PRSS16, PRSS36, PRSS51, PRSS54, PRTG, PSD2, PSD3, PSD4, PSMA4, PSMC2, PSMG3, PTCD2, PTCH1, PTDSS1, PTGES2, PTPN3, PTPN5, PTPRD, PTPRE, PTPRG, PTPRN2, PTPRQ, PUM3, PXK, PXN, PXT1, QRICH2, QSOX1, QSOX2, R3HCC1, RAB11B, RAB11FIP3, RAB17, RAB34, RAB3IL1, RAB44, RAD21L1, RAD54L2, RADIL, RAI1, RALGAPA2, RALGPS1, RANBP2, RAP1GDS1, RAPGEF1, RARG, RASAL2, RASEF, RASGEF1C, RASGRP2, RBAK, RBBP8NL, RBM34, RC3H2, RCC1L, RCC2, RCHY1, RCN2, REC8, RECK, REEP1, REEP3, RELA, REP15, REST, REV3L, RFK, RFTN1, RFX1, RFX8, RFXANK, RGL2, RGR, RGS3, RGS6, RGS9, RGSL1, RHBDL3, RHCG, RHEX, RHNO1, RHPN1, RHPN2, RIBC2, RIIAD1, RIMBP2, RIMS3, RIMS4, RIOX2, RIPOR1, RIPOR3, RIPPLY1, RIPPLY3, RMDN1, RMDN3, RNF121, RNF126, RNF152, RNF168, RNF216, RNF32, RNF40, RNPC3, RNPEP, ROBO3, RP1, RP1L1, RP9, RPE65, RPGRIP1L, RPH3AL, RPS5, RPS6KB2, RPTN, RRAGA, RRP8, RSAD1, RSPH1, RTCA, RTN1, RTN2, RTN4RL1, RUFY4, RUNX2, RUSC2, RUSF1, RXFP3, RYR1, RYR3, SAA1, SACK1A, SACK1D, SALL4, SAMD12, SAMD15, SAP30L, SARAF, SASH1, SAXO6, SBF1, SBF2, SCAF1, SCAPER, SCARA3, SCARF2, SCFD2, SCG3, SCMH1, SCNN1B, SCNN1G, SCO2, SCPEP1, SCRIB, SCTR, SCYGR2, SDC2, SDCBP2, SDHAF1, SDK1, SDK2, SDR16C5, SEC13, SEC14L5, SEC16A, SEC16B, SEC23IP, SEC31A, SEC31B, SECISBP2L, SELENOF, SELENOW, SELPLG, SEMA4D, SEMA5A, SEMA5B, SEMA6C, SENP1, SENP7, SENP8, SEPTIN4, SERHL2, SERINC4, SERINC5, SERPINA3, SERPINF2, SERTAD3, SETD1B, SETD2, SEZ6L, SFI1, SGK1, SGK2, SGO2, SGSH, SH2B2, SH3BP5, SH3D19, SH3GLB2, SH3TC1, SH3TC2, SHARPIN, SHB, SHCBP1L, SHF, SHH, SHISA3, SHOC1, SHROOM3, SI, SIAE, SIDT1, SIGLEC1, SIGMAR1, SIK2, SIRT4, SKA3, SKOR1, SKP2, SLAMF8, SLC11A1, SLC12A2, SLC12A9, SLC15A4, SLC16A11, SLC16A14, SLC16A8, SLC18A2, SLC19A1, SLC1A7, SLC22A4, SLC23A3, SLC24A1, SLC25A11, SLC25A26, SLC25A27, SLC25A43, SLC25A44, SLC25A47, SLC26A1, SLC26A4, SLC26A5, SLC29A4, SLC2A6, SLC30A6, SLC30A9, SLC33A2, SLC34A3, SLC35A3, SLC35F4, SLC35F5, SLC38A4, SLC39A13, SLC39A3, SLC39A4, SLC44A1, SLC44A2, SLC44A4, SLC44A5, SLC45A2, SLC45A4, SLC4A1AP, SLC4A2, SLC4A3, SLC66A2, SLC6A11, SLC6A15, SLC6A7, SLC6A9, SLC75A1, SLC7A6OS, SLC8A3, SLC9A3, SLC9A4, SLCO2B1, SLCO4A1, SLFNL1, SLITRK3, SLX4, SLX9, SMAD3, SMARCAL1, SMC6, SMCHD1, SMCP, SMIM19, SMPD3, SMPDL3A, SMTNL2, SNAPC3, SNF8, SNN, SNRNP35, SNTA1, SNX24, SNX29, SOBP, SOD1, SOD2, SORBS2, SORT1, SOX30, SOX4, SOX6, SP1, SP100, SP140, SP4, SP5, SPAG16, SPAG17, SPAG9, SPATA1, SPATA2L, SPATA4, SPATA46, SPATA6L, SPEF1, SPEF2, SPEG, SPEM1, SPEM2, SPG11, SPHKAP, SPMIP8, SPOCD1, SPOCK3, SPP2, SPPL2B, SPR, SPRED1, SPTA1, SPTAN1, SPTBN5, SRCIN1, SRPK1, SRPRA, SRSF11, ST14, ST3GAL2, ST3GAL3, ST3GAL4, STAB1, STAM2, STARD10, STARD5, STARD9, STIL, STK39, STON1, STOX1, STPG2, STPG4, STS, SURF2, SUSD3, SUSD4, SUSD5, SYDE2, SYN2, SYNE1, SYNE2, SYNJ1, SYT14, SYT8, SZT2, TACC2, TACC3, TAFA1, TAFA4, TANC1, TANGO6, TAOK2, TAP1, TAPT1, TARBP2, TARS1, TBC1D1, TBC1D10C, TBC1D22A, TBC1D30, TBC1D32, TBC1D5, TBCB, TBCC, TBX21, TCERG1L, TCF20, TCF23, TCHHL1, TCIRG1, TDG, TDRD3, TDRD7, TEAD3, TEAD4, TENM3, TENM4, TEP1, TERF2IP, TERT, TESC, TET1, TEX15, TEX2, TFCP2L1, TFF2, TFG, TFRC, TGDS, TGFB1, TGFBI, TGFBRAP1, THAP1, THAP9, THBS1, THEM4, THEMIS, THNSL2, THOP1, THSD1, TIAM1, TIGD4, TIMELESS, TIMM10B, TIRAP, TJAP1, TLR3, TLR4, TLR5, TM4SF5, TM6SF2, TM7SF3, TMC3, TMC5, TMED8, TMEM132A, TMEM132D, TMEM151B, TMEM154, TMEM161A, TMEM165, TMEM175, TMEM184B, TMEM222, TMEM236, TMEM239, TMEM247, TMEM255B, TMEM266, TMEM42, TMEM63A, TMEM70, TMEM82, TMEM89, TMEM8B, TMF1, TMPRSS11E, TMPRSS6, TMX1, TNC, TNFAIP3, TNFRSF19, TNFRSF1A, TNFSF13, TNIP1, TNIP3, TNK1, TNN, TNP2, TNPO3, TNR, TNRC18, TNRC6A, TNS1, TNS2, TNXB, TOMM7, TOP2B, TOPAZ1, TOR1AIP1, TOR1AIP2, TOX2, TP53I11, TPGS2, TPM1, TPPP, TPRA1, TRAF1, TRANK1, TRAT1, TRERF1, TRHR, TRIM10, TRIM32, TRIM62, TRIO, TRIOBP, TRIP4, TRMT13, TRMT2A, TRMT44, TRPA1, TRPM4, TRRAP, TSLP, TSNARE1, TSPAN19, TSPAN3, TSPOAP1, TTC14, TTC19, TTC27, TTC28, TTC5, TTC7A, TTF2, TTI2, TTN, TUT1, TUT7, TXLNG, TXNDC16, TXNRD1, TYK2, UBA1, UBA6, UBAP2, UBASH3A, UBE3C, UBL7, UBQLNL, UBR4, UBXN6, UCHL3, UCMA, UFC1, UGGT2, UGT1A6, UGT2A1, UGT8, UHRF2, ULK4, UMOD, UMODL1, UNC119, UNC13A, UNCX, UNKL, UPF2, UPF3A, UPK1B, UPK3A, UQCC5, UROS, USF3, USH1G, USH2A, USHBP1, USP2, USP21, USP36, USP42, USP43, USP45, UTP25, UTP6, UVRAG, VAMP1, VANGL1, VARS1, VARS2, VCAN, VEPH1, VIL1, VILL, VIM, VIPR2, VKORC1L1, VMO1, VPS13B, VPS13C, VPS13D, VPS36, VPS72, VPS8, VRK3, VSTM2B, VTCN1, VWA3B, VWA5B2, VWA7, VWA8, VWCE, VWDE, VWF, WASF2, WDFY1, WDPCP, WDR1, WDR3, WDR41, WDR43, WDR46, WDR47, WDR49, WDR62, WDR74, WDR86, WDR88, WDR90, WFDC1, WHRN, WLS, WNK1, WNT3, WNT6, WSB1, WSCD2, WWOX, WWP2, XG, XIRP2, XKR5, XPA, XPC, XRN1, XYLT1, YTHDF1, YWHAH, ZBED11, ZBED4, ZBP1, ZBTB46, ZBTB49, ZBTB7B, ZC3H13, ZC3HAV1, ZCCHC2, ZCCHC4, ZFHX3, ZFP62, ZFP82, ZFP90, ZFYVE28, ZHX3, ZIC2, ZMAT4, ZMIZ1, ZNF12, ZNF133, ZNF16, ZNF184, ZNF2, ZNF217, ZNF23, ZNF235, ZNF292, ZNF3, ZNF318, ZNF34, ZNF385B, ZNF385C, ZNF395, ZNF445, ZNF446, ZNF462, ZNF488, ZNF502, ZNF512, ZNF512B, ZNF516, ZNF518A, ZNF543, ZNF579, ZNF582, ZNF615, ZNF622, ZNF646, ZNF677, ZNF699, ZNF704, ZNF76, ZNF786, ZNF835, ZNHIT2, ZNHIT3, ZNHIT6, ZNRF1, ZNRF3, ZP3, ZSCAN1, ZSCAN16, ZSCAN29, ZSWIM5, ZZEF1
Column: Table_3.XLSX-2287_private_functional_genes-Private_functional_Genes_Herding
Caption: or variants with altered allele frequency differences >0.1 between cases and controls, are listed (**Supplementary Table 3**)  Click here for additional data file

Genes (9): ACSS3, ASIC2, JAK2, LLPH, LRRTM4, MEIS1, MSRB3, RFX8, THOC1
Column: fvets-08-693290.nxml--Nearest_gene_symbol
Caption: 0.1.16 (36). The results of altered allele frequencies within these traits are shown in **Table 2**  Genome-wide association study (GWAS) significant associated variants of dog herding, predation, temperament, and trainability behavior traitsLOC611691OR28H03THOC1ASIC2MSRB3LOC111097584LLPHRFX8LOC111091431JAK2MEIS1LRRTM4ACSS3LOC111091672

Paper: PMC8335642
